Paper: PMC9202116
Source: Rummagene, which extracts columns of genes from supplementary tables. Genes are given as human symbols even where the study used another organism, and not in the table's order.

Column: 12859_2022_4753_MOESM6_ESM.csv--gene
Caption: by the proportion of positive labels (known indications). Diseases with higher accuracy (AUPR > 0.**6**)  Additional file 6. Supplement Table 2. Target Level Performance
Genes (296): ABAT, ABCC8, ACHE, ACVR2B, ADA, ADH1A, ADH1C, ADORA3, ADRA1A, ADRA1D, ADRB3, AMY2A, ANGPTL3, ANO1, ATP1A1, ATP4B, BACE1, BCL2L2-PABPN1, BIRC2, BMX, BRD3, BSG, C5AR1, CA1, CA7, CACNA1G, CACNA1I, CACNA2D1, CACNA2D4, CACNG1, CACNG5, CACNG6, CACNG7, CACNG8, CALCRL, CCR1, CCR9, CD14, CD19, CD2, CD274, CD28, CD3E, CD40LG, CD52, CDK1, CDK5, CDK6, CDK9, CFD, CHRM3, CHRM5, CHRNA1, CHRNB1, CHRNB2, CHRNG, CNR1, COL15A1, COL18A1, COL1A1, COL24A1, COL4A1, COL4A2, COL4A3, COL4A4, COL4A5, COL5A2, COL6A3, COL6A5, COL6A6, COMT, COXFA4, COXFA4L2, CRHR1, CSF2, CTLA4, CUL4A, CXCL10, CXCR1, CXCR4, CYP17A1, CYSLTR1, DDC, DGAT1, DNMT3A, DPP4, DRD1, DRD5, EDNRA, EGLN2, EPOR, ERBB4, ESR1, F2, F2R, F8, FAAH, FGFR1, FGFR2, FGFR3, FLT3, FNTA, FNTB, FRK, FSHR, FYN, GABBR2, GABRA5, GABRA6, GABRB3, GCGR, GLA, GNRHR, GRIA3, GRIK4, GRIN3A, GRM2, GRM3, GRM5, GSTP1, GUCY1A1, HBA1, HBB, HCK, HDAC3, HDAC7, HDAC8, HSD11B2, HSP90AA1, HSP90AB1, HSPA1B, HTR1A, HTR1B, HTR1D, HTR1F, HTR3B, HTR3C, HTR3E, HTR6, IDH1, IFNA1, IFNA5, IFNGR1, IFNGR2, IL10, IL10RB, IL11RA, IL17A, IL20, IL23A, IL5RA, IL6R, IMPDH1, ITGA2, ITGAL, ITGAV, ITGB7, ITK, JAK3, KCNA2, KCNA3, KCNA4, KCNB1, KCNB2, KCNC1, KCNC3, KCND2, KCNG3, KCNH3, KCNJ5, KCNK10, KCNK2, KCNK9, KCNQ2, KCNQ4, KCNV1, LAMA4, LAMA5, LAMB3, LAMC2, LINGO1, LOXL2, LTA, LTB4R, LYN, MADCAM1, MAP3K10, MAPK9, MIF, MMP1, MMP8, MS4A1, MSTN, MT-ND4, MT-ND4L, MTOR, MYL2, MYL3, NCOR2, NCSTN, NDUFA10, NDUFA11, NDUFAF1, NDUFAF2, NDUFAF4, NDUFB11, NDUFB5, NDUFB6, NDUFB9, NDUFC1, NDUFS4, NFE2L2, NGF, NPC1L1, NPR1, NPY5R, NR1H4, NTRK2, OPRD1, OPRM1, P2RY12, PAH, PARP1, PARP2, PDE2A, PDE5A, PDE6A, PDE7A, PDGFB, PDK3, PIK3CA, PIK3CB, PIK3CD, PIK3CG, PIK3R2, PLA2G10, PLA2G5, PLA2G7, PLAT, PNLIP, POLD2, POLD4, PPARG, PPIA, PRKCA, PTGDR2, PTGER1, PTGER2, PTGER4, PTGFR, PTGS2, RRM1, RTN4, S1PR1, S1PR3, S1PR5, SCN10A, SCN11A, SCNN1A, SERPINE1, SLC10A2, SLC12A3, SLC22A11, SLC6A3, SMN2, SMO, SRC, SRD5A1, SSTR1, SSTR2, SSTR3, SV2A, TACR2, TH, TLR3, TLR4, TLR5, TLR9, TNF, TNFRSF1A, TNFSF14, TNNI2, TOP2A, TOP2B, TRPV1, TRPV4, TSHR, TUBA4A, TUBB, TUBB2A, TUBB3, TUBB6, UGCG, VDR, VEGFB, XDH
